Gene lists read by software from the paper's tables and supplementary files (Rummagene). Names were converted to human gene symbols, whatever the organism studied; row order is not kept.

Genes (58): ICAM1, SERPINE1, DLK1, CRP, LDLR, DKK1, CCL21, CXCL1, RBP4, CXCL16, EGF, CCL17, MPO, CXCL9, CCL2, SELE, IGFBP1, IFNG, CD40, SERPINF1, CCN4, C3, CCL20, AHSG, GDF15, CD14, CX3CL1, TNFRSF11B, PTX3, FGF1, IGFBP3, CXCL2, MMP3, RETN, HGF, TNFSF13B, SPP1, AR, CXCL13, PCSK9, CCL3, CD160, CCL11, CXCL10, MMP2, DPP4, F3, MMP9, CCL19, THPO, IGFBP6, SELP, CHI3L1, CCL22, CCL5, POSTN, CXCL11, IGFBP5
Column: crc-25-0777_supplementary_table_s5_suppst5.xlsx-Sheet1-Unnamed_1

Paper: PMC13139957
